Source: Rummagene, which extracts columns of genes from supplementary tables. Genes are given as human symbols even where the study used another organism, and not in the table's order.

Genes (33): ALOXE3, ASGR2, CNTROB, CTC1, DLG4, ELP5, GLP2R, GUCY2D, KIAA0753, KIF1C, LDHC, MYBBP1A, MYH10, NAV2, NDEL1, NLRP1, NTN1, OR10D3, OR8B4, PANX3, PIK3R6, PKNOX2, PTPN5, RABEP1, RNASEK, STX8, TMEM107, WSCD1, ZDHHC13, ZFP3, ZMYND15, ZNF16, ZNF232
Column: 40104_2020_Article_453.nxml--Gene_name
Caption: Table **5**  Genes linked to the 43 genome-wide significant SNPs for yields of milk, fat, protein and somatic cell score in New Zealand dairy goatsZNF16MYBBP1AKIAA0753WSCD1NLRP1RABEP1ZNF232ZFP3KIF1CZMYND15RNASEKASGR2DLG4ELP5CNTROBGUCY2DALOXE3TMEM107CTC1NDEL1MYH10PIK3R6NTN1STX8GLP2RNAV2ZDHHC13PTPN5LDHCOR10D3OR8B4PANX3PKNOX2

Paper: PMC7247195
